Paper: PMC9800843
Gene lists read by software from the paper's tables and supplementary files (Rummagene). Names were converted to human gene symbols, whatever the organism studied; row order is not kept.

Column: DataSheet1.docx-1-ACTL6A
Caption: Click here for additional data file
Genes (31): CDC45, ANO10, CCT5, CCNA2, ANLN, BIRC5, ALYREF, CDC7, CDCA3, CCNF, CDCA8, CCNB1, CDCA4, CDCA2, BUB1, BCL2L12, ASPM, COXFA4L3, CDCA7, CBX3, CCNB2, AURKB, ARHGAP11A, CDC6, BUB1B, CDC25B, CDC20, CDC25C, ASF1B, CDCA5, AURKA

Column: DataSheet1.docx-1-CKAP2
Caption: Click here for additional data file
Genes (32): DNA2, FANCG, SACK1D, EZH2, DEPDC1, CYSTM1, E2F2, CKS2, DLGAP5, E2F8, DTYMK, CKS1B, DEPDC1B, DSN1, FABP5, FANCE, FAM111B, CKAP2L, ETV4, EXO1, FAM219A, DNMT1, CSE1L, ESPL1, DDX11, CTSA, DSCC1, DKC1, ECT2, DDX39A, DTL, FANCD2

Column: DataSheet1.docx-1-ILF2
Caption: Click here for additional data file
Genes (32): MAD2L1, KIFC1, LMNB2, KIF23, LMNB1, KPNA2, KNSTRN, IQCC, MCM8, MTFR2, KIF18B, MCM7, KIF4A, KIF14, MCM6, MCM5, KNTC1, KIF20A, KIF15, MCM3, MCM10, MCM4, MSH2, KIF18A, KIF2C, MKI67, KIF11, MND1, IMPDH2, MCM2, MASP1, MELK

Column: DataSheet1.docx-1-NUP37
Caption: Click here for additional data file
Genes (32): RACGAP1, POC1A, PLK1, RBBP7, POLE2, PTTG1, PCNA, PRIM2, PARPBP, RAD51, PRC1, NUSAP1, POLA2, RAD51AP1, PCK2, PSMG3, PRIM1, POLD1, RAD54L, OIP5, PKMYT1, PLK4, ORC1, PRR11, PBK, PAQR4, PSRC1, PSMC3IP, PAFAH1B3, PHF19, ORC6, RAD21

Column: DataSheet1.docx-1-STC2
Caption: Click here for additional data file
Genes (32): TPRKB, TK1, UBE2C, TCF3, NTAQ1, UBE2T, TRIP13, TPX2, TRIM28, TROAP, STMN1, TMEM45A, TYMS, TACC3, TCOF1, STIL, UHRF1, TIMELESS, TTK, VRK1, WDR76, TOPBP1, TOP2A, ZWINT, UBE2S, TCERG1, TUBA1B, PCLAF, SGO2, TUBG2, CIP2A, TCF19

Column: DataSheet1.docx-1-CENPA
Caption: Click here for additional data file
Genes (32): HJURP, IGFBP3, HELLS, CHAF1B, CENPI, GLMP, SHCBP1, GINS1, SNRPB, CHEK1, GTSE1, CENPE, SKA3, SNRPA, HMGA1, CENPH, CENPF, CPAP, GINS2, CENPQ, SNRPD1, CENPW, SKA1, CEP55, HMGB2, H2AX, CENPM, CENPK, HMMR, HAUS1, H2AZ1, SMC4

Column: DataSheet1.docx-1-NCAPD2
Caption: Click here for additional data file
Genes (32): NCAPH, NOP56, CDT1, NEK2, NUDCD1, NRM, FBL, RRM2, NCAPG, NUDT1, NUF2, SPC25, RNASEH2A, RMI2, CDKN2B, FOXM1, NDRG1, RRM1, MZT1, SAPCD2, FIGNL1, SORT1, MYO19, NEIL3, NPM1, NCAPG2, SAE1, FEN1, CDKN3, SPAG5, NT5DC2, NDC80

Column: DataSheet1.docx-1-CDK1
Caption: Click here for additional data file
Genes (6): SOCS2, MYBL2, FANCI, RFC4, CDKN2A, SGO1

Column: DataSheet1.docx-2-Gene_symbol
Caption: Click here for additional data file
Genes (208): ADH1C, CENPF, DEPDC1, MKI67, CENPM, BIRC5, GLYAT, TTK, ECT2, CDK1, CCNB1, RIBC2, AURKA, KIF2C, RAD54L, MYBL2, CDT1, DSG2, PAQR4, ADH1B, SERPINC1, ANLN, RRM2, SLC29A4, PLK1, CDC7, SMC4, UBE2T, SAA2, C12orf75, UHRF1, CKAP2L, CYP2A6, IGF2BP2, HMGB2, UBE2C, TTC36, GTSE1, NRSN2, AOX1, ADH4, CDC6, GINS1, NEK2, RAD51, MELK, FANCD2, UPK3A, CA9, SACK1D, STMN1, BUB1, PKMYT1, CDCA5, E2F1, TYMS, SDS, TUBA1B, HMMR, MCM4, MCM2, EZH2, TEDC2, HGFAC, C6, RAD51AP1, HJURP, CCNF, HPD, CDC25C, ESPL1, IGSF3, ASPDH, FANCI, DLGAP5, CIP2A, HELLS, SPHK1, G6PD, CDC45, NUF2, SLC22A1, SKA3, CFHR3, ZWINT, APOA5, PYCR1, SGO1, PAFAH1B3, TRNP1, CD24, CYP3A4, SPC25, EXO1, CEP55, KIF20A, CDC20, PCK1, HSD11B1, NCAPG, CDCA3, CTAG2, AFP, AURKB, UGT1A4, CLGN, CYP4A11, TOP2A, CHAF1B, SHCBP1, SLC25A47, KIF18A, KIF4A, NCAPH, SLC27A5, SLC13A5, PTTG1, OIP5, NUSAP1, VIL1, ACSM2A, BUB1B, INAVA, TPX2, NRM, DEPDC1B, DTL, KPNA2, KIF18B, MAD2L1, SLC1A5, PKM, SAA2-SAA4, TROAP, WDR76, CENPW, CYP8B1, IQGAP3, MCM6, APOF, MCM10, ELOVL7, CCNA2, SPC24, FOXM1, DUSP9, BEX2, AKR7A3, CYP2E1, SPP2, PCLAF, LMNB1, CCNE1, CDCA2, TK1, HJV, GYS2, KIF15, KIFC1, CYP2C9, NDC80, MEP1A, CENPA, RMI2, KRT19, F9, CDKN3, CYP1A2, HPR, KIF23, KIF11, MASP2, PEG10, TCF19, PON1, ASF1B, CENPU, NCAPD2, ASPM, SAA1, PBK, SLC10A1, PRR11, PRC1, GAL3ST1, TACC3, TRIP13, MCM3, CDC25A, CCNB2, SPAG5, RACGAP1, RFC4, ARHGAP11A, HP, FAM111B, SKA1, NT5DC2, AQP9, CDCA7, TAT, CFHR4, SPP1, CDCA8, DNMT1, KNTC1, ORC1, E2F8
